Gene lists read by software from the paper's tables and supplementary files (Rummagene). Names were converted to human gene symbols, whatever the organism studied; row order is not kept.

Genes (5): C2, C3, C4A, C5, NDUFA9
Column: 41598_2025_Article_13573.nxml-Table_6-BO

Genes (15): ATP5PF, C2, C3, C4A, C5, C6, CD1A, CD1D, CD4, F2, F3, F5, PSMD1, RPS5, SLC25A5
Column: 41598_2025_Article_13573.nxml-Table_12-Criterion; 41598_2025_Article_13573.nxml-Table_13-Criterion

Paper: PMC12354720
